Paper: PMC10960102
Gene lists read by software from the paper's tables and supplementary files (Rummagene). Names were converted to human gene symbols, whatever the organism studied; row order is not kept.

Column: mmc2.xlsx-differently_expressed_genes-Gene
Genes (104): ABCA1, APOE, ATP2B1, ATP5MK, BASP1, CCNI, CDH2, CHD7, CIRBP, CLIC1, CLU, CNN3, COMMD6, COX7C, CXCR4, DBI, ENC1, FUS, GAD2, GNG5, GPCPD1, GPD1, GRIA2, GRIA4, GSE1, H1-2, H1-4, H4C3, HMGB2, HMGN2, HOPX, IFI27L2, JUN, JUND, KIF5C, LHFPL6, MAN2A1, MEST, NFIB, NREP, NRXN1, NUDT3, ODC1, PNISR, PPA1, PRSS23, PTN, RACK1, RBM3, RBP1, RND3, RPL14, RPL15, RPL24, RPL26, RPL27A, RPL30, RPL34, RPL35A, RPL36, RPL36A, RPL37, RPL37A, RPL38, RPL39, RPL41, RPL7A, RPL8, RPS10, RPS15A, RPS16, RPS21, RPS23, RPS24, RPS25, RPS27, RPS27L, RPS28, RPS29, RPS3, RPS7, RPS8, RUNX1T1, SF1, SFPQ, SOX11, SRSF5, STMN2, STMN4, TCF12, THSD7A, TIAM2, TKT, TNRC6C, TOMM7, TOX, TPT1, TSPO, TUBA1A, UQCRB, VAMP2, VIM, WSB1, ZNF326

Column: mmc5.xlsx-Supplement_Table_4-gene_id
Genes (269): ACP1, ACTG1, ACTR3, ADGRB2, ADSL, AK2, AKAP12, ANKRD17, ANP32E, ANTKMT, ANXA5, APC, APLP2, ARF6, ARHGAP42, ARHGEF6, ARMCX4, ATAD3C, ATP13A1, ATP2B1, ATP5MC2, ATP5MF, B3GNT6, BCKDK, BLOC1S6, BRSK1, BTG1, C10orf67, C12orf57, C1orf53, CACNA2D4, CADM1, CALM2, CAPZA1, CCDC12, CCT2, CCT3, CDCA3, CDH6, CHCHD2, CHN1, CITED2, CLASP1, COPS4, COX7C, COXFA4, CREBZF, CSDE1, CTNNB1, CUL4A, CUL4B, CUTA, CXCL16, DCUN1D4, DDAH1, DDB1, DDX17, DDX3X, DHX15, DHX57, DNM2, DPP7, EEF2, EEIG2, EIF1, EIF4A2, EIF4G2, ELOVL5, EMP2, ENY2, EPC1, EPHA8, EXTL3, FABP7, FAM168B, FAT3, FBRSL1, FGFR1, FNDC3B, FNDC5, FUS, FUT6, FXR2, GATAD2B, GDAP2, GIMAP5, GLI4, GLRX3, GNAI2, GNAQ, GNAS, HACL2, HBP1, HDAC2, HEG1, HIVEP1, HMGCS1, HNRNPC, HNRNPH1, HNRNPK, HNRNPL, HNRNPUL1, HSP90AA1, HSPA5, HSPA8, IFI27L2, ILF3, IRS1, ISG15, ITGA6, ITGB5, KCNA7, KHSRP, KIAA1671, KIF11, KLRK1, LAPTM4B, LDHB, LGALS1, LGALS3, LMNB1, LRRFIP2, LRRN2, LUC7L3, LYG2, MACF1, MACIR, MAMSTR, MARCHF2, MBNL2, MCM3AP, MGAT4B, MRPL15, MRPL18, MYCBP, MYDGF, NAA15, NAP1L1, NCAM2, NEBL, NFE2L3, NFIB, NFYC, NIT2, NME1-NME2, NNAT, NOS2, NPRL3, OTUD7B, PABPN1, PAFAH1B3, PAIP2, PAPOLA, PAQR8, PBX1, PCBP1, PDCD4, PDK2, PEF1, PEX1, PIK3AP1, PKM, PKMYT1, PLD3, PLSCR1, POLB, POMC, PPP1R12A, PPP6R2, PRDX2, PRELID1, PRRC2A, PSMD2, PTBP2, PTP4A2, PUM1, RAB2A, REM2, REST, RHBDD1, RNMT, RPL18, RPL22L1, RPL29, RPL31, RPL32, RPL34, RPL37A, RPL7A, RPLP0, RPLP1, RPS11, RPS12, RPS14, RPS17, RPS18, RPS19, RPS25, RPS29, RPS5, RRAGB, RRM2B, RTL5, RUNDC3A, RUVBL1, S100A10, S100B, SAYSD1, SCPEP1, SELENOI, SEPHS2, SEPTIN11, SEPTIN9, SERF2, SETX, SF3B1, SFI1, SH2B3, SIPA1L3, SLC8A3, SMAGP, SMYD2, SOX11, SPARC, SPTBN1, SS18, STAG1, STATH, SUMO1, SUMO2, SYT7, TADA3, TBC1D30, TET3, TGIF2, TIMM23, TKT, TM9SF2, TMED2, TMEM14B, TMOD4, TMSB10, TMSB4X, TPGS2, TPM3, TRIM27, TRIM35, TRMT112, TTC12, TUBA1A, TYW5, UBB, UBL5, UBR4, UCP3, UNC13B, UPF2, URGCP-MRPS24, VPS54, VTI1A, WDR59, XKRX, YBX1, ZBTB16, ZFR, ZIC2, ZNF362, ZNF460, ZRANB2

Column: mmc5.xlsx-Supplement_Table_4-gene_name
Genes (271): ACP1, ACTG1, ACTR3, ADGRB2, ADSL, AK2, AKAP12, ANKRD17, ANP32E, ANTKMT, ANXA5, APC, APLP2, ARF6, ARHGAP42, ARHGEF6, ARMCX4, ATAD3C, ATP13A1, ATP2B1, ATP5MC2, ATP5MF, B3GNT6, BCKDK, BLOC1S6, BRSK1, BTG1, C10orf67, C12orf57, C1orf53, CACNA2D4, CADM1, CALM2, CAPZA1, CCDC12, CCT2, CCT3, CDCA3, CDH6, CHCHD2, CHN1, CITED2, CLASP1, COPS4, COX7C, COXFA4, CREBZF, CSDE1, CTNNB1, CUL4A, CUL4B, CUTA, CXCL16, DCUN1D4, DDAH1, DDB1, DDX17, DDX3X, DHX15, DHX57, DNM2, DPP7, EEF2, EEIG2, EIF1, EIF4A2, EIF4G2, ELOVL5, EMP2, ENY2, EPC1, EPHA8, EXTL3, FABP7, FAM168B, FAT3, FBRSL1, FGFR1, FNDC3B, FNDC5, FUS, FUT6, FXR2, GATAD2B, GDAP2, GIMAP5, GLI4, GLRX3, GNAI2, GNAQ, GNAS, HACL2, HBP1, HDAC2, HEG1, HIVEP1, HMGCS1, HNRNPC, HNRNPH1, HNRNPK, HNRNPL, HNRNPUL1, HSP90AA1, HSPA5, HSPA8, IFI27L2, ILF3, IRS1, ISG15, ITGA6, ITGB5, KCNA7, KHSRP, KIAA1671, KIF11, KLRK1, LAPTM4B, LDHB, LGALS1, LGALS3, LMNB1, LRRFIP2, LRRN2, LUC7L3, LYG2, MACF1, MACIR, MAMSTR, MARCHF2, MATR3, MBNL2, MCM3AP, MGAT4B, MRPL15, MRPL18, MT-ND2, MYCBP, MYDGF, NAA15, NAP1L1, NCAM2, NEBL, NFE2L3, NFIB, NFYC, NIT2, NME1-NME2, NNAT, NOS2, NPRL3, OTUD7B, PABPN1, PAFAH1B3, PAIP2, PAPOLA, PAQR8, PBX1, PCBP1, PDCD4, PDK2, PEF1, PEX1, PIK3AP1, PKM, PKMYT1, PLD3, PLSCR1, POLB, POMC, PPP1R12A, PPP6R2, PRDX2, PRELID1, PRRC2A, PSMD2, PTBP2, PTP4A2, PUM1, RAB2A, REM2, REST, RHBDD1, RNMT, RPL18, RPL22L1, RPL29, RPL31, RPL32, RPL34, RPL37A, RPL7A, RPLP0, RPLP1, RPS11, RPS12, RPS14, RPS17, RPS18, RPS19, RPS25, RPS29, RPS5, RRAGB, RRM2B, RTL5, RUNDC3A, RUVBL1, S100A10, S100B, SAYSD1, SCPEP1, SELENOI, SEPHS2, SEPTIN11, SEPTIN9, SERF2, SETX, SF3B1, SFI1, SH2B3, SIPA1L3, SLC8A3, SMAGP, SMYD2, SOX11, SPARC, SPTBN1, SS18, STAG1, STATH, SUMO1, SUMO2, SYT7, TADA3, TBC1D30, TET3, TGIF2, TIMM23, TKT, TM9SF2, TMED2, TMEM14B, TMOD4, TMSB10, TMSB4X, TPGS2, TPM3, TRIM27, TRIM35, TRMT112, TTC12, TUBA1A, TYW5, UBB, UBL5, UBR4, UCP3, UNC13B, UPF2, URGCP-MRPS24, VPS54, VTI1A, WDR59, XKRX, YBX1, ZBTB16, ZFR, ZIC2, ZNF362, ZNF460, ZRANB2

Column: mmc5.xlsx-exclusively_expressed_in_35-gene_id
Genes (144): APLP2, ARHGAP42, ARMCX4, ATP2B1, ATP5MF, B3GNT6, BRSK1, BTG1, C10orf67, CALM2, CAPZA1, CCDC12, CCT2, CCT3, CHCHD2, COX7C, COXFA4, CSDE1, CTNNB1, CUL4A, CXCL16, DDAH1, DDB1, DDX17, DDX3X, DHX15, DHX57, DNM2, DPP7, EIF1, EIF4G2, EPC1, EPHA8, FABP7, FAT3, FGFR1, FUS, GDAP2, GIMAP5, GLRX3, GNAI2, GNAQ, HBP1, HDAC2, HEG1, HMGCS1, HNRNPH1, HNRNPK, HNRNPL, HSPA8, IFI27L2, ILF3, ISG15, ITGA6, KHSRP, KIF11, KLRK1, LDHB, LGALS1, LGALS3, LMNB1, LRRFIP2, LUC7L3, MACIR, MAMSTR, MARCHF2, MCM3AP, MYCBP, NCAM2, NEBL, NFE2L3, NFIB, NFYC, NIT2, NME1-NME2, NNAT, NOS2, NPRL3, OTUD7B, PAIP2, PBX1, PDK2, PEF1, PLSCR1, POLB, PPP1R12A, PTBP2, PTP4A2, PUM1, REM2, RNMT, RPL18, RPL22L1, RPL29, RPL31, RPL32, RPL34, RPL7A, RPS11, RPS12, RPS14, RPS17, RPS25, RPS29, RPS5, RRM2B, RTL5, RUNDC3A, RUVBL1, S100B, SAYSD1, SCPEP1, SELENOI, SEPHS2, SERF2, SFI1, SH2B3, SIPA1L3, SMAGP, SMYD2, STATH, SUMO1, SUMO2, SYT7, TET3, TGIF2, TKT, TM9SF2, TMSB10, TRIM35, TRMT112, TUBA1A, TYW5, UBB, UBL5, UBR4, UCP3, URGCP-MRPS24, VPS54, WDR59, XKRX, YBX1, ZIC2, ZNF460

Column: mmc5.xlsx-exclusively_expressed_in_35-gene_name
Genes (145): APLP2, ARHGAP42, ARMCX4, ATP2B1, ATP5MF, B3GNT6, BRSK1, BTG1, C10orf67, CALM2, CAPZA1, CCDC12, CCT2, CCT3, CHCHD2, COX7C, COXFA4, CSDE1, CTNNB1, CUL4A, CXCL16, DDAH1, DDB1, DDX17, DDX3X, DHX15, DHX57, DNM2, DPP7, EIF1, EIF4G2, EPC1, EPHA8, FABP7, FAT3, FGFR1, FUS, GDAP2, GIMAP5, GLRX3, GNAI2, GNAQ, HBP1, HDAC2, HEG1, HMGCS1, HNRNPH1, HNRNPK, HNRNPL, HSPA8, IFI27L2, ILF3, ISG15, ITGA6, KHSRP, KIF11, KLRK1, LDHB, LGALS1, LGALS3, LMNB1, LRRFIP2, LUC7L3, MACIR, MAMSTR, MARCHF2, MATR3, MCM3AP, MYCBP, NCAM2, NEBL, NFE2L3, NFIB, NFYC, NIT2, NME1-NME2, NNAT, NOS2, NPRL3, OTUD7B, PAIP2, PBX1, PDK2, PEF1, PLSCR1, POLB, PPP1R12A, PTBP2, PTP4A2, PUM1, REM2, RNMT, RPL18, RPL22L1, RPL29, RPL31, RPL32, RPL34, RPL7A, RPS11, RPS12, RPS14, RPS17, RPS25, RPS29, RPS5, RRM2B, RTL5, RUNDC3A, RUVBL1, S100B, SAYSD1, SCPEP1, SELENOI, SEPHS2, SERF2, SFI1, SH2B3, SIPA1L3, SMAGP, SMYD2, STATH, SUMO1, SUMO2, SYT7, TET3, TGIF2, TKT, TM9SF2, TMSB10, TRIM35, TRMT112, TUBA1A, TYW5, UBB, UBL5, UBR4, UCP3, URGCP-MRPS24, VPS54, WDR59, XKRX, YBX1, ZIC2, ZNF460

Column: mmc5.xlsx-exclusively_expressed_in_37-gene_id
Genes (117): ACP1, ACTR3, ADGRB2, ADSL, AK2, AKAP12, ANKRD17, ANP32E, ANTKMT, ANXA5, APC, ARHGEF6, ATAD3C, ATP13A1, ATP5MC2, BCKDK, BLOC1S6, C12orf57, C1orf53, CACNA2D4, CADM1, CDCA3, CDH6, CHN1, CITED2, CLASP1, COPS4, CREBZF, CUL4B, CUTA, DCUN1D4, EEF2, EEIG2, EIF4A2, ELOVL5, EMP2, ENY2, EXTL3, FAM168B, FBRSL1, FNDC3B, FNDC5, FUT6, FXR2, GATAD2B, GLI4, HACL2, HIVEP1, HNRNPC, HNRNPUL1, HSP90AA1, HSPA5, IRS1, ITGB5, KCNA7, KIAA1671, LAPTM4B, LRRN2, LYG2, MACF1, MBNL2, MGAT4B, MRPL15, MRPL18, MYDGF, NAP1L1, PABPN1, PAFAH1B3, PAQR8, PCBP1, PDCD4, PEX1, PIK3AP1, PKM, PKMYT1, POMC, PPP6R2, PRDX2, PRELID1, PRRC2A, PSMD2, RAB2A, REST, RHBDD1, RPL37A, RPLP0, RPLP1, RPS18, RPS19, RRAGB, S100A10, SEPTIN11, SEPTIN9, SETX, SLC8A3, SPARC, SPTBN1, SS18, STAG1, TADA3, TBC1D30, TIMM23, TMED2, TMEM14B, TMOD4, TMSB4X, TPGS2, TPM3, TRIM27, TTC12, UNC13B, UPF2, VTI1A, ZBTB16, ZFR, ZNF362, ZRANB2

Column: mmc5.xlsx-exclusively_expressed_in_37-gene_name
Genes (118): ACP1, ACTR3, ADGRB2, ADSL, AK2, AKAP12, ANKRD17, ANP32E, ANTKMT, ANXA5, APC, ARHGEF6, ATAD3C, ATP13A1, ATP5MC2, BCKDK, BLOC1S6, C12orf57, C1orf53, CACNA2D4, CADM1, CDCA3, CDH6, CHN1, CITED2, CLASP1, COPS4, CREBZF, CUL4B, CUTA, DCUN1D4, EEF2, EEIG2, EIF4A2, ELOVL5, EMP2, ENY2, EXTL3, FAM168B, FBRSL1, FNDC3B, FNDC5, FUT6, FXR2, GATAD2B, GLI4, HACL2, HIVEP1, HNRNPC, HNRNPUL1, HSP90AA1, HSPA5, IRS1, ITGB5, KCNA7, KIAA1671, LAPTM4B, LRRN2, LYG2, MACF1, MBNL2, MGAT4B, MRPL15, MRPL18, MT-ND2, MYDGF, NAP1L1, PABPN1, PAFAH1B3, PAQR8, PCBP1, PDCD4, PEX1, PIK3AP1, PKM, PKMYT1, POMC, PPP6R2, PRDX2, PRELID1, PRRC2A, PSMD2, RAB2A, REST, RHBDD1, RPL37A, RPLP0, RPLP1, RPS18, RPS19, RRAGB, S100A10, SEPTIN11, SEPTIN9, SETX, SLC8A3, SPARC, SPTBN1, SS18, STAG1, TADA3, TBC1D30, TIMM23, TMED2, TMEM14B, TMOD4, TMSB4X, TPGS2, TPM3, TRIM27, TTC12, UNC13B, UPF2, VTI1A, ZBTB16, ZFR, ZNF362, ZRANB2
